Source: Rummagene, which extracts columns of genes from supplementary tables. Genes are given as human symbols even where the study used another organism, and not in the table's order.

Genes (7): CD19, CD22, CD33, CD38, SLAMF7, TNFRSF17, TNFRSF8
Column: fimmu-16-1621812.nxml-Table_3-Target

Paper: PMC12497833
